Paper: PMC6536963
Gene lists read by software from the paper's tables and supplementary files (Rummagene). Names were converted to human gene symbols, whatever the organism studied; row order is not kept.

Column: CAM4-8-2503-s002.docx-2-Gene
Caption: Statistical power calculations for AA study participants and Caucasians are included in Supplemental Tables **S2**  Click here for additional data file
Genes (7): CYP27B1, CYP24A1, CYP2R1, EGFR, VDR, CYP11A1, GC
